Gene lists read by software from the paper's tables and supplementary files (Rummagene). Names were converted to human gene symbols, whatever the organism studied; row order is not kept.

Genes (37): AKAP8L, AP2M1, ARHGAP36, ATRX, CAMK2D, CLIP2, CUL3, DCXR, EGLN3, FAF1, FAF2, FAM184B, FICD, HECTD1, IQCN, KSR2, LIAS, MAGED4, PRKAR2A, RCHY1, RILPL2, RIPK4, TMEM39B, TNIP1, UBE2D1, UBE2D2, UBE2D3, UBE2D4, UBE2J1, UBE2L6, UBE2N, UBE2W, UBXN1, UBXN7, USP46, XIAP, ZC3H7B
Column: 42003_2022_3639_MOESM4_ESM.xlsx-Metabolism-Colonna2
Caption: Methods. The praja2 inactive mutant praja2rm has no ligase activity, while it still binds substrates/partners**1**  Supplementary Data 1

Genes (55): ACAA2, ACADSB, ACAT2, ACSL1, ALDH1B1, ALDOC, ATP5F1D, ATP5ME, ATP5PD, ATP5PO, ATP6AP1, ATP6V1B2, ATP6V1E1, ATP6V1H, COX11, COX15, COX4I1, COXFA4, CPT1A, CYC1, ECHS1, HACD3, HADH, IRS2, MT-CO2, MTOR, NDUFA10, NDUFA13, NDUFA5, NDUFA6, NDUFA9, NDUFS2, NDUFS3, NDUFS7, PDHA1, PDHB, PGAM1, PJA2, PPA2, PPP2R2A, PPP2R2D, PPP2R5D, PRKAA1, PRKAG1, RAB10, RAB11B, RAB14, RAB8A, RHEB, SCD, SDHB, TECR, TSC2, UQCRC2, UQCRFS1
Column: 42003_2022_3639_MOESM4_ESM.xlsx-Metabolism-Colonna5
Caption: Methods. The praja2 inactive mutant praja2rm has no ligase activity, while it still binds substrates/partners**1**  Supplementary Data 1

Paper: PMC9345969
